Paper: PMC3002797
Source: Rummagene, which extracts columns of genes from supplementary tables. Genes are given as human symbols even where the study used another organism, and not in the table's order.

Column: scipharm.2010.78.345.nxml--Batch_No
Caption: media (1:3.0:50) as constant initially and the optimized condition was used throughout the study (**Tables 6**)  Effect of stirring time for the preparation of nanosuspension containing cyclosporineST1ST2ST3ST4ST5ST6ST7
Genes (6): CD82, CRYBG1, DENND2B, MMP11, SDCBP, ST7
